Source: Rummagene, which extracts columns of genes from supplementary tables. Genes are given as human symbols even where the study used another organism, and not in the table's order.

Genes (8): GAPDH, GAS6, LY6E, NAT10, NOTCH3, PTPRS, RNF135, TRIM56
Column: jvi.01350-23.nxml-TABLE_2-Gene_name

Paper: PMC10805074
